Gene lists read by software from the paper's tables and supplementary files (Rummagene). Names were converted to human gene symbols, whatever the organism studied; row order is not kept.

Genes (523): AAMP ACACA ACOT4 ACTR1B ACTR3 ACTR5 ADAMTS7 ADAR AEBP1 AGO2 AHR AIDA AIMP2 AK2 AK4 AK6 ALG6 ALX4 AMZ1 ANKRD11 ANKRD40 ANTXRL AP1B1 APC ARF6 ARGLU1 ARHGEF7 ARID2 ARIH1 ARL2BP ARMC7 ARMH3 ARPC3 ARPC4 ARSI ASH2L ASL ASNS ATF6B ATF7IP ATG9A ATIC ATMIN ATP2B4 ATP5MC1 ATP5MK ATR ATRN AURKA AVEN AXIN1 B3GNT3 B3GNT5 BARD1 BCDIN3D BET1 BIRC2 BLM BOD1L1 BPTF BRAF BRAT1 BRCA2 BRD1 BRD8 BRPF1 BSND BTG1 C19orf25 C19orf53 C1QTNF4 C7orf25 C8orf33 CALML6 CAPN9 CAPRIN1 CARD10 CARD11 CASC3 CASS4 CBFB CCDC51 CCDC59 CCDC6 CCDC78 CCDC86 CCL26 CCND1 CCND3 CD101 CD1D CDAN1 CDC25B CDC26 CDC37 CDC6 CDC7 CDIN1 CDK11A CDS2 CDT1 CDX2 CEBPZ CENATAC CENPO CEP43 CERS2 CFAP20 CFAP410 CFL1 CHMP1A CHMP7 CHRAC1 CHRND CHTF8 CIART CIT CKS1B CLPB CMAS CMIP CNEP1R1 CNIH4 CNOT10 CNOT2 CNOT4 CNPY4 CNTNAP3 COG5 COL14A1 COPA CPD CPSF6 CRTC3 CSDE1 CTNNA1 CTNNB1 CUL3 CYLD CYP2A13 CYP2W1 DAD1 DCDC2B DCTN2 DDI2 DERL2 DET1 DEXI DHX35 DICER1 DIPK1A DIRAS3 DMBT1 DNM1 DPAGT1 DPM2 DPPA2 DPPA5 DPY19L2 DR1 DRICH1 DSTYK DTD2 DYNC1LI1 E2F6 ECT2 EED EEF1B2 EEFSEC EFHC1 EFL1 EGFR EHMT1 EIF2S2 EIF3F EIF3K EIF4B ELOB EMC2 EME1 EPC2 ERBB2 ESCO2 EXOC2 EXOSC1 EXOSC10 EXOSC8 EXT1 F11R FAM229A FAM32A FAM76B FAM90A1 FANCI FBLIM1 FDFT1 FEM1A FIG4 FKBP1A FKBP6 FKBP8 FKBP9 FNDC11 FOLH1 FOSL1 FOXA1 FOXK1 FZD5 GANAB GAR1 GAS2L2 GATA5 GATA6 GATAD2B GBF1 GET3 GHSR GLIPR1L1 GMNN GNA13 GNPDA2 GPR61 GPRIN2 GRB2 GRK2 GRWD1 GTF2A1 GTF2F2 GTF2I GTF3A GTF3C3 GTSE1 GZMH H2AC4 H2AZ1 H2AZ2 H2BC15 HAPSTR1 HAUS3 HAUS4 HBS1L HCFC1R1 HDAC3 HEATR1 HECTD2 HEXIM1 HGS HIRA HMGA1 HOXB9 HOXC10 HOXD11 HSPA5 HUS1 IER3IP1 IFITM2 IGF1R IHO1 IK IL1R1 IMP4 IMPA1 INTS5 IQCF1 IRF4 ISL1 ITGA3 JUN KANSL2 KAT14 KATNA1 KCMF1 KCNG1 KCNJ4 KIAA1143 KIDINS220 KIF21B KIF2C KLB KMT2D KPNA2 KRT28 KRTAP5-7 KRTAP5-9 LCMT1 LCN10 LCN6 LDB1 LEP LGALS14 LRATD2 LRRC32 LURAP1 MAD2L1BP MAD2L2 MAGOH MAIP1 MANSC4 MAP3K2 MAPKAP1 MBTPS1 MDM2 MEAK7 MED17 MED31 MEF2C MEPE METAP1 MFSD1 MGAT1 MIOS MIS18A MKRN1 MOK MON2 MORC2 MORF4L1 MPC2 MPHOSPH6 MPZL1 MSTO1 MTFP1 MTMR6 MUC20 MYC MYCBPAP MYH9 MYOM3 MZF1 NANOG NBAS NCAPD3 NCOA4 NCOA5 NCSTN NDC1 NDUFA8 NELFA NF2 NFYB NIBAN2 NIPAL2 NOL10 NOL7 NOM1 NPAT NPIPB5 NRBF2 NSMCE2 NSRP1 NTAQ1 NUCLEOLIN OPRL1 OR10C1 OR11H1 OR1D5 OR1E2 OR2T2 OR2T27 OR4N4 OTOP1 OVOL2 P4HTM PAGR1 PALM PARD6B PARP10 PAX3 PCF11 PCK1 PCNP PDCD2 PDCD6 PDCD7 PDE4DIP PDHX PEX6 PFDN1 PFKFB4 PGAP2 PGPEP1 PICALM PIK3R4 PLAA PMPCB PNRC2 POLE3 POLR1F POLR2B PON1 POP4 POP5 POP7 POTEH PPARG PPIL1 PPME1 PPP1CB PPP1R10 PPP1R27 PPP1R3E PPP1R7 PPP6C PRPF39 PRPF40A PSMA3 PSMB5 PSMD1 PSME2 PSMG1 QRICH1 RAB3GAP1 RAB4A RAD51D RADIL RAF1 RANBP2 RBM15 RGP1 RHOQ RIMKLA RNASEH2A RNF139 RNF20 RNF7 RNPC3 RPA2 RPAIN RPE65 RPL3 RPP38 RPP40 RRS1 SAMD12 SAP130 SCPEP1 SDC3 SEC61B SELENOI SHARPIN SKA3 SKIC8 SLC16A5 SLC2A6 SLC35G3 SLC39A1 SLC9B1 SLX9 SMARCB1 SMC4 SMG8 SNAPC1 SNRPB2 SOD2 SPDYE1 SPMIP3 SPRR2G SPTLC1 SRBD1 SSR1 STN1 STX1B STX4 SUCLA2 SUCO SUGP1 SUPT3H SYPL2 SYT2 TADA1 TAF3 TAMALIN TBC1D5 TBCC TCP1 TEDC1 TFIP11 TGFBRAP1 THOC1 TIMM29 TM2D2 TMCO6 TMED2 TMSB10 TP53 TP63 TPR TRABD TRAF3 TRAPPC2L TSC1 TSC22D2 TSPOAP1 TTI2 TUBA1B TWF1 TXNDC17 UBA5 UBE2C UBE2H UBE2O UPF2 USP1 USP17L5 VMA12 VPS18 VPS4B WASHC4 YPEL1 YTHDC1 YWHAE ZACN ZDHHC17 ZFP57 ZFTRAF1 ZNF169 ZNF253 ZNF431 ZNF622 ZNG1E ZNHIT1 ZNHIT2 ZSCAN20
Column: LSA-2018-00278_TableS6.xlsx-Sheet1-Members

Genes (517): AATF ABHD11 ADAMTSL4 ADCYAP1R1 AFG2A AKIRIN2 AKR7A3 ALDH3A1 ALG8 ANKRD52 AP1G1 ARGFX ARL4D ARNT ARPC2 ATP5MC2 ATP6V0B ATP6V1B2 ATRIP BAZ1A BCLAF1 BHLHA15 BIN1 BPNT1 BRCA1 C16orf95 C1D C1orf52 C2orf68 C8orf82 CA5A CABLES2 CACYBP CAND1 CCN5 CDC20 CDH26 CDK4 CDK6 CENPC CENPP CENPT CHMP4B CHUK CIMIP2A CIRSR CLASRP CLPP CNBD2 CNOT11 CNOT3 CNOT6 COG7 COP1 COPE CPAMD8 CPNE7 CPT2 CRIPTO CRTC2 CRYBB3 CSNK1A1 CTDNEP1 CTNNBIP1 CTNND1 CUL1 CWF19L2 CXCL14 CYB5R4 CYP3A5 CYRIB DBF4 DCAF4L2 DDX11 DDX39B DHX29 DHX9 DIMT1 DIS3L DMXL1 DNAJC9 DPM3 DPPA3 DPY30 DRAP1 DTX3 DUSP12 DXO DYNC1LI2 DYNLL1 EAF2 EDF1 EHMT2 EIF2AK4 EIF3E EIF3L ELL3 ELOF1 ELOVL1 EMC6 ENGASE EPS8L3 ERBB3 EXOC3L1 EXOC4 EXOC8 EXOSC2 EXT2 EZH2 FAHD2A FAM133B FAM86B2 FARSB FASN FBXO42 FGF4 FOXM1 FOXN4 FOXRED2 FSCN2 FUBP1 FURIN GET1 GGTLC2 GIGYF1 GNAS GNB1 GOLGA8R GPC2 GPX8 GTPBP1 H2AC11 H2AC20 H2AC6 H2BC17 H2BC21 HAPLN4 HAUS1 HGH1 HNF4A HOXA11 HOXC11 HOXC13 HPS1 HS6ST1 HSPA6 HTRA2 HYDIN ICE2 IFITM3 IFT22 IMP3 ING3 INO80C INTS7 IPO11 IPO5 IQGAP1 IRS2 ITGAV ITGB1 JUNB KANSL1 KANSL3 KAT6A KAT7 KATNB1 KCNA10 KCND3 KCTD10 KCTD5 KCTD9 KIAA1328 KIAA2013 KIF14 KIF18B KIF20A KLHDC8A KREMEN2 KRTAP5-1 LAMB3 LARP7 LCE1A LCN15 LCN8 LIPM LMO2 LPA LRRC37A3 LURAP1L LYPLA1 LYPLA2 MAP2K7 MAPK1 MAX MBD3 MCL1 MED21 MED30 MED6 METAP2 MFSD11 MGRN1 MIB1 MPHOSPH8 MRGBP MSRB1 MST1 MTMR9 MUS81 MXD3 MYCN MYD88 MYL6 MYLK3 NAF1 NCAPG NCAPG2 NCOA6 NDUFS5 NEK1 NEK2 NELFB NFKB2 NFKBIE NFYC NGLY1 NISCH NKX6-3 NOB1 NOC3L NOC4L NOL6 NOP2 NSMCE1 NSUN5 NT5M NUDT4 NUMA1 NUP107 NUP35 NUP37 NUTM2A OLFML3 OR4A47 OR4K13 OR4Q3 ORC6 OTX1 OVCA2 P2RY2 PAF1 PAICS PAK2 PALB2 PAMR1 PAXBP1 PAXIP1 PBRM1 PCSK9 PCYT2 PDCD11 PDCD5 PDE1C PDHB PDZK1IP1 PELO PEX13 PFDN5 PGBD2 PHC1 PHF12 PI4KB PIGV PIGX PLEKHB1 PNPO POLE4 POLR1E POLR3D POLR3K PPIA PPIAL4D PPIH PPM1D PPP1CC PPP1R12A PPP1R14B PPP1R2 PPP2CA PPP2R3C PPP6R2 PPP6R3 PRAMEF6 PRKCI PRKCSH PRPF38B PSENEN PSMA7 PSMD3 PSMG2 PTGER3 PTOV1 PTPN11 PTPN2 PTRH1 RAB11FIP4 RAB21 RAB26 RAB35 RAB3GAP2 RAD9A RALY RASSF5 RB1CC1 RBM39 RBM48 REEP2 REV3L RGS2 RHBDF1 RHOC RHPN1 RIC1 RIC8A RICTOR RIOK2 RMI1 RMP64 RNASEH2C RPAP2 RPAP3 RPL23 RPL36AL RPLP1 RPP14 RPP25L RPP30 RSRC2 RUNX1 RXRA SAMHD1 SAP18 SATB2 SBDS SCAP SEC63 SEPHS1 SEPSECS SERPINB6 SETD1A SETD5 SETDB1 SF3B1 SGO2 SHC1 SHE SHOC2 SIGLEC11 SIN3A SINHCAF SKP2 SLC35A1 SLC38A10 SLC38A12 SLC44A3 SMARCA5 SMARCC1 SMARCD2 SMG9 SNAI2 SNAPC2 SNRNP40 SOCS3 SPACA9 SPATA31A7 SPDEF SPG21 SPHK1 SQLE SRPRB SRRD SSR2 STARD7 STEAP2 STRAP STT3B STX18 STXBP3 SUCLG1 SUMF2 SUPT5H SYF2 SYNPO2L SYT7 SYVN1 TACC3 TAF5 TAF5L TAPT1 TAX1BP1 TBCE TBL1XR1 TBX2 TCF7L2 TDG TDP2 TEN1 TESMIN TEX10 TEX29 TGS1 THAP1 TIMM22 TJP1 TLCD1 TLK2 TM2D3 TM9SF3 TMA7 TMED10 TMEM167A TMEM235 TMEM240 TMEM64 TMEM80 TNFAIP3 TOX4 TP53BP1 TPH2 TPX2 TRAF2 TRAF7 TRAPPC13 TRIM11 TRIM48 TRIM61 TRIM71 TRIM9 TRIP13 TRIR TRMT61B TRNAU1AP TSACC TSC2 TSSK3 TTBK1 TTC1 TTF2 TUBB TUBB2A TUBD1 TUBGCP6 TXNL4A TXNRD1 UBALD1 UBAP1 UBE2F UBE2J2 UBE2S UBE2T UBR4 UCK1 UFM1 UGCG URB2 URGCP USE1 USP10 USP14 USP17L2 UVRAG VAC14 VCPIP1 VHL VIRMA VPS33A VPS37C VPS4A VPS72 VPS8 VRK1 VTA1 WAC WDHD1 WDR1 WDR24 WDR48 WDR73 WDR75 WDR83 WDR86 WLS WNK1 XPO5 XPR1 XRCC2 XRN1 YEATS2 YIF1B YPEL3 YPEL5 YWHAG ZBTB7B ZC3HC1 ZDHHC19 ZFAND5 ZHX1 ZMIZ1 ZNF34 ZNF492 ZNF511 ZNF574 ZNF593 ZNF638 ZNF696 ZYG11B
Column: LSA-2018-00278_TableS6.xlsx-Sheet1-Unnamed_2

Genes (308): AAAS ABCC6 ACLY AGAP2 AIFM3 ALG2 ALG5 ANAPC15 ANO1 ASH1L ATF4 ATG101 ATP1A3 ATP6V0C B3GNT2 B4GALT3 BAK1 BAMBI BCAS2 BECN1 BIRC6 BRD7 BRK1 BTAF1 BUB3 BUD13 C17orf58 C1orf54 CAD CAMLG CAP1 CAV2 CCAR1 CCNA2 CCNB1 CCNE1 CCNH CCT4 CD151 CDH1 CDH15 CDK8 CENPU CENPW CEP350 CEP68 CFLAR CHAMP1 CHTF18 CIROZ CLPX CNOT1 CNPY2 CNTNAP3B COG3 COPS5 CS CTC1 DDIT4 DDX39A DEFB108B DEPDC1 DFFB DLGAP5 DMRTA2 DNAJC13 DNAJC30 DNMT1 DPH1 DPM1 DROSHA DUXA EGLN1 EIF3M EMC1 ENTREP3 ESR1 EXOSC6 EXTL2 EXTL3 FABP5 FAM135B FANCL FBL FBXO11 FDPS FERMT1 FKBP10 FOXO3 G3BP1 GABARAP GALK1 GBP3 GGT1 GGT7 GIP GJC3 GLE1 GOLGA8M GOLPH3L GPATCH1 GPN3 GRB7 GSTM2 GSTP1 H1-2 H1-3 H1-7 H2AC12 H2BC11 H3-5 HAUS6 HCRTR1 HNF1A HNRNPH1 HNRNPUL2 IGF2BP1 IGF2BP3 IGSF3 IKZF1 INPP4A INTS9 IREB2 IRF2BP2 ITGB5 KDM2A KDSR KIF15 KIF2A KLF7 KRAS KRT18 KRTAP4-2 LAMTOR1 LEMD2 LGALS3BP LMNB1 LMNTD1 LYPD2 MAP1LC3A MAP3K7 MARK2 MAU2 MCM3AP MCMBP MDM4 MEAF6 MED28 MET MIEF2 MITF MLST8 MPPE1 MT1E MTCH2 MXRA7 MYB MZT2A NAPG NAPRT NCALD NCAPH2 NCOR2 NDUFV2 NFE2L1 NFKBIA NFRKB NFYA NR5A2 NRAS NRBP1 NTF3 NUP133 NUP153 NUP155 NUP188 NUP62 NUP88 OR4D9 OR4N2 OST4 P2RY6 PARD3 PCOLCE PEF1 PEX26 PFDN2 PFDN4 PIAS4 PIGM POLR2I POLR3B POP1 PRDM10 PRPF18 PRR13 PRR22 PSEN1 PSMD12 PSMG4 PSPH PSRC1 PSTK PTCH2 PWP1 RAB10 RAB11A RAB18 RAB1A RAB5C RAB6A RACK1 RAD1 RAD54L RARG RASA4 RBM42 RCL1 RFT1 RHBDL1 RHOA RIOK1 RMI2 RNF40 RNF8 ROCK2 RPL26L1 RPLP2 RPS3 SAE1 SBK1 SCD SCFD2 SEC24A SELENOW SEZ6 SKIC2 SLAMF9 SLC25A28 SLC26A7 SLC33A1 SLC39A9 SLC52A2 SMARCE1 SMC5 SNAPC5 SON SOS1 SPAG5 SPATA31A6 SPTLC2 SRCAP SRRT SSBP3 STAT5A STK40 SUGT1 SULT1E1 SUPT4H1 SURF4 SUZ12 SV2A SYT15 TADA2A TADA2B TAF10 TBX3 TBX4 TIPARP TIPRL TM2D1 TMEM245 TOM1L1 TRAF6 TRIM45 TRIM64B TSPAN11 TUBE1 TXNDC9 UBALD2 UBAP2L UBE2G2 UBE2N UBN2 UFL1 USP8 USPL1 VMP1 VN1R2 WASHC5 WBP1 WDR26 WDR59 XRCC3 XXYLT1 YIPF5 YWHAB YWHAZ ZCWPW2 ZFC3H1 ZKSCAN1 ZNF138 ZNF692 ZNF771 ZNF789 ZNF85 ZNHIT6 ZNRF2
Column: LSA-2018-00278_TableS6.xlsx-Sheet1-Unnamed_3

Genes (191): ABCG1 ABT1 AFDN AKT1 ALG3 AMPD1 ANKRD13C AP1S1 AP3M2 ARID1A ARID3B ATG13 BBS1 BCCIP BORA BRF1 BUB1 CAST CD5 CDK2 CENPH CFDP1 CHP1 CIP2A COG4 CPNE6 CR1L CTAGE1 CUL2 CWC27 DDX27 DDX6 DGKE DMRTC2 DOLPP1 DPH2 DSCC1 DYNLT2B EARS2 EFR3A EHF EID2 EIF3H ELL EMC3 FAF2 FANCG FBXO5 FGF19 FIP1L1 FRG2C FXN GAB1 GABPB2 GFI1 GGCT GGNBP2 GJC1 GLUL GPX4 HAND2 HAO2 HECTD1 IL18BP ILK INHBE INTS12 IRF2 ITPR2 KBTBD2 KCTD21 KEAP1 KLF5 KMT2A KRT16 LAMTOR3 LCE1B LENG1 LEO1 LIX1L LY6K MAEA MBTD1 MGAT2 MICB MIEN1 MTX2 MYT1 NCKAP1 NELFE NFE2L2 NGFR NIPBL NPC1L1 NPIPB6 NPL NSMCE4A NUP43 ODAD1 PAK1IP1 PAQR3 PEX19 PHAX PHKG1 PIGW PIK3C3 PMS2 PNO1 POLR1H POT1 PRKCE PRPF3 PSMB6 PSMG3 PTPA PTPN23 RABIF RAD51C RBM23 RBM38 RIMBP3 RNF145 RNF31 RPL12 RRP12 RTEL1 RTN3 RTTN SACK1C SBNO2 SCFD1 SCYL1 SDHAF2 SEH1L SELENBP1 SFSWAP SGPP1 SHLD1 SHMT1 SLC16A3 SLC25A37 SLC26A5 SLC27A5 SLC35B2 SNRNP27 SNX17 SOCS5 SOX10 SPTSSA SREBF1 SRP19 STT3A STX12 SUPT20H TAF4 TBC1D10A TBC1D20 TEKT2 TFDP1 THAP3 TIE1 TMPO TP53BP2 TRAIP TRIB1 TRPS1 TTF1 TYRO3 UBE2Z UBQLN4 UCHL5 UFSP2 UMPS UPK3BL1 USP7 VPS45 VPS52 WASHC3 WDR46 WDR7 WDR74 WDR91 ZER1 ZFHX4 ZFP36L1 ZNF283 ZNF551 ZNF687 ZNF99 ZSCAN25 ZZZ3
Column: LSA-2018-00278_TableS6.xlsx-Sheet1-Unnamed_4

Genes (131): ABHD17A ACTR2 ADPGK AGO1 ALG12 ARHGAP29 ASS1 ATP6V1F ATP6V1H B3GALT6 BDH2 BRD2 CADM4 CDC16 CDH12 CERT1 COG6 COMMD2 COPS6 CYB5B CYS1 DCLRE1B DDX59 DNAJC11 DPF2 DUSP4 E2F3 EAF1 ELP3 EMC4 EPG5 ERGIC2 ETFB EXO1 FAM91A1 FANCD2 FITM2 FMO1 FNDC3B FTH1 GAB2 GAB4 GART GNB2 GOLGA6L10 GOLGA7 GPAA1 GRHL2 H2AC8 HAPLN2 HMGN1 HNRNPR HSP90B1 ICE1 INO80B IRF6 IRS1 KNTC1 KRTAP10-9 KRTAP4-8 LEMD3 LIMS1 LRCH4 MCEE MEN1 MOG MRPS6 MTSS1 MYBPHL MYEOV MYH7B MYO15A MZT1 NOLC1 NOP9 NT5C ODR4 OR4C46 OR4F21 OR4M2 PAQR6 PDCL PEX5 PHOX2B PIK3CA PKD1 PMEPA1 PPP1R15B PRAMEF17 PRR12 PRX PSMB1 RAD51B RALA RANBP9 RELA RHNO1 RNF169 RNF19A RPL22 RTF1 SAP30BP SART1 SEC23IP SEPHS2 SLC5A3 SMNDC1 SNF8 STAT3 TAF1D TAF6L TASP1 TBC1D10B TBP TCOF1 TICRR TINF2 TMEM53 TRIP6 TTC7A TUBB8 U2SURP UBL4B VPS39 VPS53 YAP1 YBX1 YJEFN3 YJU2B ZNF652 ZNF655
Column: LSA-2018-00278_TableS6.xlsx-Sheet1-Unnamed_5

Genes (90): ACOX1 AQP7 ARMC10 ATP6V1A BCL9L CCDC174 CEP131 CHEK1 CLK2 CNTN5 COMMD8 DCAF6 DIS3 DNAI7 DNAJB11 DOT1L EDEM2 ELP6 EMC7 FANCF FBXW4 FEN1 FERMT2 GATA3 GOLGA6L1 GPR142 GSK3A H2AX H2BC18 HES1 HS2ST1 HYI KCNC4 KRT33A LAMTOR2 LMNA LPAR2 LYRM2 MECOM MED23 MRPS24 NENF OR2C3 OR4N5 OR5H1 OSBP OSTC PEA15 PFAS PIGT PIK3CB PPP2R2A PTPN1 PVRIG RAD51 RMND5A RNF115 RPF1 RPS13 S100A11 SERINC4 SLC30A8 SLC4A5 SNAP23 SOX11 SPCS3 TAF12 TCAP TFG TFPT THEM6 TIMM13 TM9SF2 TMEM41A TMT1A TMX2 TRAPPC4 UFC1 UNC50 USP35 VENTX VPS54 VSTM2A WASF2 WDTC1 ZBED11 ZBTB45 ZC3H11A ZNF318 ZWILCH
Column: LSA-2018-00278_TableS6.xlsx-Sheet1-Unnamed_6

Genes (73): ABHD13 ABI1 AMFR ANAPC10 AP2M1 ASPSCR1 BAD BCL2 BPIFB3 CCDC30 CNIH1 CXADR DDOST DDRGK1 ECM1 EIPR1 EVA1C EXOSC3 FANCC FAR2 FGFR1 GET4 HDAC2 HERC2 HID1 INO80 ISG20L2 KIF11 KRT79 LAMTOR4 LANCL2 MAP2K2 MDC1 MED24 MEMO1 METTL1 MRGPRD MRPL43 MYCBP NCLN NFATC2 OR10Z1 P4HA3 PAX8 PDIA4 PDPK1 PDZK1 PEX2 PGAP3 PIGS PLG POLR2H PPM1G PTK2 PTMA RAB7A RABAC1 RFC3 RPL41 SFR1 SH3GL1 SNTB1 SPAG4 TAF8 TEDC2 TMEM69 TRIM46 VPS37A YME1L1 ZGPAT ZNF407 ZNF512B ZNF658
Column: LSA-2018-00278_TableS6.xlsx-Sheet1-Unnamed_7

Genes (60): ACTR8 AP2S1 AQP10 ASB4 B3GAT3 B3GNT4 BBLN CLTC COG1 COMMD6 CRB3 DDX46 DNAJC21 EIF3G FANCA FGFR4 GNL1 H2AC21 HAX1 HOXC5 HSBP1 HSD17B4 IRAG2 JTB KGD4 LARS2 LIN28B LSM5 MTOR NBN NCCRP1 PABIR1 PIGP PKP2 PLEKHM1 PNMT POLE2 PRKAR2A RABGEF1 RNF138 RPN2 RRAGC SASS6 SLC29A4 SOX9 SP110 SPACA7 SPRING1 SUPT7L TAS2R10 TFAP2C TLN1 TM7SF2 TRAPPC1 TSNARE1 UBE2D3 UPF3A VAPB WDR4 WSB1
Column: LSA-2018-00278_TableS6.xlsx-Sheet1-Unnamed_8

Genes (48): ABCE1 ATP1B3 BRD9 C12orf71 CDK5RAP3 CDV3 CFAP144 CITED2 CTU2 ETHE1 FANCM FRS2 GJA5 HNF1B KLHL38 MSI2 NDUFS1 NEDD1 NR0B2 NTAN1 OR4K1 PCMTD2 PCYT1A PEX12 PIGO PPAT PSG8 PTAR1 RAC1 RFX5 RITA1 RNASET2 RNF168 SMG5 STIL SUMO2 SYS1 TATDN1 TMED8 TMEM11 TMEM184A TNS3 VPS36 VPS41 WDR25 XRCC4 ZEB2 ZKSCAN5
Column: LSA-2018-00278_TableS6.xlsx-Sheet1-Unnamed_9

Genes (41): ABCF1 ADPRS C8orf76 CATSPERG CHCHD3 COG2 CPAP DCST1 DHODH ELMOD3 ETV3 INTS15 LIF MYLIP MYO10 NDST1 PEX1 PIGU POM121C PSMD6 RAB22A RAD17 RAP1A RETREG1 RFWD3 RPL11 RSU1 RUNX2 SEC14L1 SMARCD1 SOX17 STXBP1 TERF1 TM7SF3 TPP2 TWNK UFSP1 URM1 VOPP1 VPS29 VPS51
Column: LSA-2018-00278_TableS6.xlsx-Sheet1-Unnamed_10

Genes (36): ADSL ARFRP1 ARHGEF5 AVL9 BRIP1 CCNT1 COG8 CYTH3 DHRS7B DPH5 ELMO2 ELOA FAR1 GRK7 GTF2A2 INTS14 IQCC MED16 MINDY1 NDUFC1 OR1J1 OR5AS1 PEX10 PIGH PLK4 PRMT5 RAB4B RASSF8 RGS19 RIPK2 RPL6 TIMM17A TMEM165 VPS35 WHAMM ZSCAN21
Column: LSA-2018-00278_TableS6.xlsx-Sheet1-Unnamed_11

Genes (30): ACSL3 ADAT2 ADRM1 BCAT1 BICRA CCP110 CRKL DTX2 ERCC4 FRAT2 HJV HTT INMT LIPE LRRC15 MAP2K1 MCPH1 NBPF11 NDUFB3 PEX14 SCAND1 SDHA SLC10A7 SPI1 SRP54 TBC1D3C TRPA1 VPS16 XYLT2 ZNF676
Column: LSA-2018-00278_TableS6.xlsx-Sheet1-Unnamed_12

Genes (23): ASNSD1 ATAD2 C19orf47 CACTIN CENPF CEP97 EIF4A3 ETAA1 ETFBKMT FARS2 MED1 RAB14 REV1 RRAGA RTN2 SDHB SLC22A17 TFAP2A TMEM161B TOPBP1 TRMT61A VCL YKT6
Column: LSA-2018-00278_TableS6.xlsx-Sheet1-Unnamed_13

Genes (18): ADAM11 ANKRD36 CEP120 ERCC1 FLCN GTF2H5 MED9 MS4A5 MTHFD1 NDUFA11 ORC4 PKN2 PSME3 RHOF RNASEH2B SMU1 SSPN ZFP36L2
Column: LSA-2018-00278_TableS6.xlsx-Sheet1-Unnamed_14

Genes (19): ASCC3 BMAL2 CEP152 CFD DEK GFUS GMPS HAS2 MARS2 PCMT1 RTCB SLX4 STMN1 TADA3 TICAM2 USP38 VPS26A WDR89 WWTR1
Column: LSA-2018-00278_TableS6.xlsx-Sheet1-Unnamed_15

Genes (18): AIRIM AP3B1 BCAR1 BHLHE41 CEP135 DUSP10 FLI1 FPGS H3C13 L3MBTL1 MED25 MRPS11 NAA35 PAN2 PC SACK1A STRN ZBTB4
Column: LSA-2018-00278_TableS6.xlsx-Sheet1-Unnamed_16

Genes (14): AFG2B DEPTOR DLST KLHL42 MED15 METTL15 NDUFB8 PHACTR4 RAD52 RBM17 SMR3B SNAPIN SPICE1 TXNL1
Column: LSA-2018-00278_TableS6.xlsx-Sheet1-Unnamed_17

Genes (16): ANKRD54 ARL8B CACNB3 IL12RB2 MED19 MRE11 NDUFB10 OGDH OR2M3 PSMA4 RAPGEF1 SNRNP200 TERF2 TMTC1 TYW2 WRAP73
Column: LSA-2018-00278_TableS6.xlsx-Sheet1-Unnamed_18

Genes (15): ADSS2 BICD1 CRK ELP5 ERICH5 MAML2 MED13 PLEC PPP2R1A PRORP PSMA1 RPL37 SLFN13 ZNF382 ZW10
Column: LSA-2018-00278_TableS6.xlsx-Sheet1-Unnamed_19

Genes (13): ACD CAMKK2 DHFR EIF2B4 ELP2 HNF4G MED10 PCNT TPRKB TRIO U2AF1 UQCRB ZNF680
Column: LSA-2018-00278_TableS6.xlsx-Sheet1-Unnamed_20

Genes (11): C8orf88 EIF3CL KAT2A OR7D4 ORC5 RAPH1 SERBP1 SKA1 TYMS UQCRC2 URB1
Column: LSA-2018-00278_TableS6.xlsx-Sheet1-Unnamed_21

Genes (11): ANXA13 DOCK5 ELP1 KCNE2 MED13L NBEAL1 NDUFS2 PPCDC SRSF2 UBE3D USP39
Column: LSA-2018-00278_TableS6.xlsx-Sheet1-Unnamed_22

Genes (10): AARD ALG9 CCNC LSM6 NDUFS8 NR2C2AP PHF23 RPIA TBC1D3H TEAD1
Column: LSA-2018-00278_TableS6.xlsx-Sheet1-Unnamed_23

Genes (10): ADAT3 EP300 KCNC3 MRPS14 NIP7 PPP1R1B PXN SYT1 TKT UBA6
Column: LSA-2018-00278_TableS6.xlsx-Sheet1-Unnamed_24

Genes (9): GTPBP10 PARVA PGD RTF2 TATDN3 TBC1D31 TRMT6 ZFP90 ZMYND8
Column: LSA-2018-00278_TableS6.xlsx-Sheet1-Unnamed_25

Genes (9): ATP6V1C1 CDC42 DENND2C KTI12 MRM3 OR8D1 SDHC SMARCA4 ZHX2
Column: LSA-2018-00278_TableS6.xlsx-Sheet1-Unnamed_26

Genes (9): DLG5 MYBL2 NDUFA6 NEUROD2 POLR1B PTPMT1 RPE TRIM49B ZNF728
Column: LSA-2018-00278_TableS6.xlsx-Sheet1-Unnamed_27

Genes (8): CPNE3 DOCK7 ENPP2 KRTAP5-3 MRPL21 PLEKHG3 TAMM41 TFRC
Column: LSA-2018-00278_TableS6.xlsx-Sheet1-Unnamed_28

Genes (8): CCNT2 FGFR1OP2 HAMP HARS2 KRTAP5-10 MECR PPP1R16A YRDC
Column: LSA-2018-00278_TableS6.xlsx-Sheet1-Unnamed_29

Genes (8): CDK5 FAM25A GINS4 IMPDH2 MRPS12 RAD50 RHOG SULT6B1
Column: LSA-2018-00278_TableS6.xlsx-Sheet1-Unnamed_30

Genes (8): CDH2 COPS3 CTPS1 FCF1 FER1L6 MRPL15 OR7E24 PKM
Column: LSA-2018-00278_TableS6.xlsx-Sheet1-Unnamed_31

Genes (8): DLG1 GFPT1 HSF1 ITGB3 MED4 MRPL23 TPI1 UGT2B11
Column: LSA-2018-00278_TableS6.xlsx-Sheet1-Unnamed_32

Genes (8): BCAR3 CACNB1 CDIPT CTAGE15 INTS2 LRRC1 NDUFA10 PGM3
Column: LSA-2018-00278_TableS6.xlsx-Sheet1-Unnamed_33

Genes (8): ALAD ANAPC1 BNIP3 DCPS DLX3 MRPL18 POTEG TULP4
Column: LSA-2018-00278_TableS6.xlsx-Sheet1-Unnamed_34

Genes (8): AP4S1 IKZF3 NAMPT NDUFA2 PES1 PGS1 POLE ZEB1
Column: LSA-2018-00278_TableS6.xlsx-Sheet1-Unnamed_35

Genes (8): CEP55 CTU1 FBXL20 IPPK NDUFB6 RNF14 SRC TAF1A
Column: LSA-2018-00278_TableS6.xlsx-Sheet1-Unnamed_36

Genes (8): INTS13 ITPK1 KRTAP4-11 MRPL39 PRKAR1A RAP1B RPP21 TRPV3
Column: LSA-2018-00278_TableS6.xlsx-Sheet1-Unnamed_37

Genes (8): AHCY GSDMB MRPS25 NUF2 RESF1 SMPD4 USP5 WDR18
Column: LSA-2018-00278_TableS6.xlsx-Sheet1-Unnamed_38

Genes (8): ATP6V1D DERL1 DNLZ FOXRED1 LRRC28 MVD PDGFRB SMC6
Column: LSA-2018-00278_TableS6.xlsx-Sheet1-Unnamed_39

Genes (7): ANAPC4 DOLK FBXL6 NDUFAF1 PMVK POLR3F ZRANB2
Column: LSA-2018-00278_TableS6.xlsx-Sheet1-Unnamed_40

Genes (7): ATAD5 DPH6 GCLC MRPL47 OR6F1 SUPT16H WIPF2
Column: LSA-2018-00278_TableS6.xlsx-Sheet1-Unnamed_41

Genes (7): ALAS1 FDXR MKNK1 PPHLN1 RDH10 SKP1 VARS2
Column: LSA-2018-00278_TableS6.xlsx-Sheet1-Unnamed_42

Genes (7): MTG2 NUCB1 ORC3 SDHD SLC38A11 TIMM10 ZPBP2
Column: LSA-2018-00278_TableS6.xlsx-Sheet1-Unnamed_43

Genes (6): CHGA COASY GJA3 GTF3C4 MRPL46 NT5C3A
Column: LSA-2018-00278_TableS6.xlsx-Sheet1-Unnamed_44

Genes (6): DNAJC2 DTYMK EFTUD2 GFM1 OR5K2 SUGP2
Column: LSA-2018-00278_TableS6.xlsx-Sheet1-Unnamed_45

Genes (6): GTF3C2 HSPA14 MIX23 TFB1M TTK UGP2
Column: LSA-2018-00278_TableS6.xlsx-Sheet1-Unnamed_46

Genes (6): DOHH ETF1 MRPL57 RFK RPF2 ZNF383
Column: LSA-2018-00278_TableS6.xlsx-Sheet1-Unnamed_47

Genes (6): FH HSCB MCM6 MRPS18C RNF146 RPS2
Column: LSA-2018-00278_TableS6.xlsx-Sheet1-Unnamed_48

Genes (6): ANKRD18A DLD DPH3 PRH2 TAF2 UROS
Column: LSA-2018-00278_TableS6.xlsx-Sheet1-Unnamed_49

Genes (6): LIAS LST1 MAST2 METTL14 PSMB7 SLC4A7
Column: LSA-2018-00278_TableS6.xlsx-Sheet1-Unnamed_50

Genes (6): CCT3 MRPL16 NOL9 OR2T33 THEM4 TRPM7
Column: LSA-2018-00278_TableS6.xlsx-Sheet1-Unnamed_51

Genes (6): C11orf65 DNAJC17 ENO1 LRPPRC NEDD8 SLC3A2
Column: LSA-2018-00278_TableS6.xlsx-Sheet1-Unnamed_52

Genes (6): FGG NARS2 POMP RTRAF SLC7A5 ZNF273
Column: LSA-2018-00278_TableS6.xlsx-Sheet1-Unnamed_53

Genes (6): ANKRD49 DCLK1 LSM10 MRPL33 SLC7A1 SNRPF
Column: LSA-2018-00278_TableS6.xlsx-Sheet1-Unnamed_54

Genes (6): DDX52 FCHO2 FKBPL MRPL10 SART3 TXNL4B
Column: LSA-2018-00278_TableS6.xlsx-Sheet1-Unnamed_55

Genes (6): ARRB1 MRPS16 MTR SNAPC3 TRAPPC3 VEZT
Column: LSA-2018-00278_TableS6.xlsx-Sheet1-Unnamed_56

Genes (6): DHFR2 DHPS FGF10 HADHA NDUFS7 WDR70
Column: LSA-2018-00278_TableS6.xlsx-Sheet1-Unnamed_57

Genes (6): DDX1 MRPL17 MVK NME5 RAN WDR33
Column: LSA-2018-00278_TableS6.xlsx-Sheet1-Unnamed_58

Genes (6): CKAP2 LMAN2 MRPL53 TPK1 TSLIG3B UBC
Column: LSA-2018-00278_TableS6.xlsx-Sheet1-Unnamed_59

Genes (6): GNPNAT1 GYS1 MIS18BP1 MRGPRE MRPS18B VMA22
Column: LSA-2018-00278_TableS6.xlsx-Sheet1-Unnamed_60

Genes (5): AARS2 AMD1 EPN3 HEMK2 ZMAT2
Column: LSA-2018-00278_TableS6.xlsx-Sheet1-Unnamed_61

Genes (6): ACO2 ALG11 OIP5 PRRC2C SLC39A5 UQCRC1
Column: LSA-2018-00278_TableS6.xlsx-Sheet1-Unnamed_62

Genes (6): ELP4 LRRC37A MRPL20 NMNAT1 NUP54 PPARGC1B
Column: LSA-2018-00278_TableS6.xlsx-Sheet1-Unnamed_63

Genes (6): CCDC159 HMGCS1 IGSF5 MTG1 SPIC THG1L
Column: LSA-2018-00278_TableS6.xlsx-Sheet1-Unnamed_64

Genes (6): COA6 GALP PPP4C TCEANC2 TSPYL5 UROD
Column: LSA-2018-00278_TableS6.xlsx-Sheet1-Unnamed_65

Genes (6): AZIN1 COA7 DSTN GTF3C5 NSF PPY
Column: LSA-2018-00278_TableS6.xlsx-Sheet1-Unnamed_66

Genes (6): AASDHPPT ABRAXAS1 CHLSN PMM2 QRSL1 SF3B6
Column: LSA-2018-00278_TableS6.xlsx-Sheet1-Unnamed_67

Genes (6): AQR CCDC25 CIAO2B MRPL32 PGP RGPD4
Column: LSA-2018-00278_TableS6.xlsx-Sheet1-Unnamed_68

Genes (6): ANP32E GMPPB MMS19 PSMD8 PTCD3 RPL35A
Column: LSA-2018-00278_TableS6.xlsx-Sheet1-Unnamed_69

Genes (6): CPOX IDI2 NDUFAF4 SET WEE1 ZNHIT3
Column: LSA-2018-00278_TableS6.xlsx-Sheet1-Unnamed_70

Genes (6): AGAP5 G2E3 HMGCR MOCS3 MRPL28 OR7A10
Column: LSA-2018-00278_TableS6.xlsx-Sheet1-Unnamed_71

Genes (6): AGAP6 COL11A2 DDX21 DNM2 USP6 YARS2
Column: LSA-2018-00278_TableS6.xlsx-Sheet1-Unnamed_72

Genes (6): CIAO1 ELOC MMACHC RARS2 TIGD1 TMCO5A
Column: LSA-2018-00278_TableS6.xlsx-Sheet1-Unnamed_73

Genes (6): ATP1A1 CENPL DHDDS KDM8 PSAT1 SSBP1
Column: LSA-2018-00278_TableS6.xlsx-Sheet1-Unnamed_74

Genes (6): ATXN10 CINP NUP160 TRUB2 UXS1 ZNF529
Column: LSA-2018-00278_TableS6.xlsx-Sheet1-Unnamed_75

Genes (6): COX4I1 KRIT1 MAT2A PSMA2 SBNO1 SSB
Column: LSA-2018-00278_TableS6.xlsx-Sheet1-Unnamed_76

Genes (6): EIF5B IDH3A LETM1 MRPL40 NUP85 ZNF716
Column: LSA-2018-00278_TableS6.xlsx-Sheet1-Unnamed_77

Genes (6): DNAJC5G HNRNPK PET117 PPCS TRMT112 UTP6
Column: LSA-2018-00278_TableS6.xlsx-Sheet1-Unnamed_78

Genes (6): CCT8 CMPK1 GNB1L MTPAP PPM1E TANK
Column: LSA-2018-00278_TableS6.xlsx-Sheet1-Unnamed_79

Genes (6): LYRM4 MRPS17 MTBP OR1J4 SLC20A1 SLC25A13
Column: LSA-2018-00278_TableS6.xlsx-Sheet1-Unnamed_80

Genes (6): ACTR6 AP2B1 CYC1 DCUN1D1 RARS1 SDC1
Column: LSA-2018-00278_TableS6.xlsx-Sheet1-Unnamed_81

Genes (5): ESF1 GALE NDUFB2 WTAP ZNF559
Column: LSA-2018-00278_TableS6.xlsx-Sheet1-Unnamed_82

Genes (6): AHCYL1 DUOXA2 IFT70A MTERF3 NPIPA5 TTC4
Column: LSA-2018-00278_TableS6.xlsx-Sheet1-Unnamed_83

Genes (6): DDX24 GTF2E2 SAMM50 SLC31A2 UBIAD1 WARS2
Column: LSA-2018-00278_TableS6.xlsx-Sheet1-Unnamed_84

Genes (6): EIF2B1 GLS RIF1 TIMMDC1 TRIAP1 UBXN4
Column: LSA-2018-00278_TableS6.xlsx-Sheet1-Unnamed_85

Genes (6): MAD2L1 MAPK6 MRPL14 POLR1G ZC3H4 ZNF207
Column: LSA-2018-00278_TableS6.xlsx-Sheet1-Unnamed_86

Genes (6): EIF6 GPX2 MINDY2 MPI PHF5A POLG
Column: LSA-2018-00278_TableS6.xlsx-Sheet1-Unnamed_87

Genes (6): BCS1L NUDT21 PGAM1 POLR2E PRAC1 UAP1
Column: LSA-2018-00278_TableS6.xlsx-Sheet1-Unnamed_88

Genes (6): DARS2 FKBP3 GOT2 LSM11 MSH2 SRP68
Column: LSA-2018-00278_TableS6.xlsx-Sheet1-Unnamed_89

Genes (5): MRPL38 NGDN OR4E2 PWP2 SECISBP2L
Column: LSA-2018-00278_TableS6.xlsx-Sheet1-Unnamed_90

Genes (5): DHX33 DYDC1 MALSU1 MCM3 RPL39L
Column: LSA-2018-00278_TableS6.xlsx-Sheet1-Unnamed_91

Genes (5): ATP5F1B CDC73 CENPA DENND4A RPL23A
Column: LSA-2018-00278_TableS6.xlsx-Sheet1-Unnamed_92

Genes (5): ATP5ME GTF3C6 LSP1 PSMB2 RBM22
Column: LSA-2018-00278_TableS6.xlsx-Sheet1-Unnamed_93

Genes (5): CENPN FAM220A MRPS23 PRPF19 TRMT5
Column: LSA-2018-00278_TableS6.xlsx-Sheet1-Unnamed_94

Genes (5): MRPS2 PELP1 PSMD2 SMURF2 TBCD
Column: LSA-2018-00278_TableS6.xlsx-Sheet1-Unnamed_95

Genes (5): DDX10 GTPBP8 PDGFC PSMD14 ZCRB1
Column: LSA-2018-00278_TableS6.xlsx-Sheet1-Unnamed_96

Genes (5): METTL3 MRPS31 PLRG1 RPL13A SPATA31G1
Column: LSA-2018-00278_TableS6.xlsx-Sheet1-Unnamed_97

Genes (5): ALDOA DHX40 GOLGA6A TFAM WSCD2
Column: LSA-2018-00278_TableS6.xlsx-Sheet1-Unnamed_98

Genes (5): MRPS33 PPIP5K2 PRPF38A TOMM20 UBE2I
Column: LSA-2018-00278_TableS6.xlsx-Sheet1-Unnamed_99

Genes (5): CHCHD4 DDX28 DDX54 DHX15 SMC2
Column: LSA-2018-00278_TableS6.xlsx-Sheet1-Unnamed_100

Genes (5): CARS2 GTF2H4 KPNB1 PDCL3 PHF20
Column: LSA-2018-00278_TableS6.xlsx-Sheet1-Unnamed_101

Genes (5): CBX1 GPI MRPS10 PSMC4 SGCE
Column: LSA-2018-00278_TableS6.xlsx-Sheet1-Unnamed_103

Genes (5): HNRNPCL1 MRPS5 NHP2 PSMD7 RARRES2
Column: LSA-2018-00278_TableS6.xlsx-Sheet1-Unnamed_104

Genes (5): ALG1 CSE1L ELF2 GATC ZNF14
Column: LSA-2018-00278_TableS6.xlsx-Sheet1-Unnamed_105

Genes (5): EIF3J MRPL41 NAE1 SRFBP1 ZNF442
Column: LSA-2018-00278_TableS6.xlsx-Sheet1-Unnamed_106

Genes (5): EIF5A NDUFAF5 PDXDC1 SCAF1 UBA3
Column: LSA-2018-00278_TableS6.xlsx-Sheet1-Unnamed_107

Genes (5): EIF5AL1 GEMIN4 ISCU POLR2A POLRMT
Column: LSA-2018-00278_TableS6.xlsx-Sheet1-Unnamed_108

Genes (5): RNASEK SARS2 SLC35G6 TASOR2 TELO2
Column: LSA-2018-00278_TableS6.xlsx-Sheet1-Unnamed_109

Genes (5): DDX55 GDI2 NARS1 NUP98 TARS2
Column: LSA-2018-00278_TableS6.xlsx-Sheet1-Unnamed_110

Paper: PMC6464042
